Paper: PMC10334608
Gene lists read by software from the paper's tables and supplementary files (Rummagene). Names were converted to human gene symbols, whatever the organism studied; row order is not kept.

Column: 40104_2023_894_MOESM12_ESM.xlsx-Table_S2-Table_S2_The_primer_sequences_for_qRT-PCR
Caption: embryos. The first-strand cDNA was synthesized using HiScript III RT SuperMix for qPCR kit (R3**2**)  Additional file 12: Table S2. The primer sequences for qRT-PCR
Genes (6): CDK1, NXT2, YAP1, CNOT7, EIF2S1, HDAC7
